Gene lists read by software from the paper's tables and supplementary files (Rummagene). Names were converted to human gene symbols, whatever the organism studied; row order is not kept.

Genes (10): CD19, CD8A, CD40LG, PTPRC, IL4, CD4, CXCR5, LAMP1, IL10, IL2
Column: mmc1.pdf-0-Surface_marker

Paper: PMC11367514
